Paper: PMC11703239
Source: Rummagene, which extracts columns of genes from supplementary tables. Genes are given as human symbols even where the study used another organism, and not in the table's order.

Column: media-1.docx-0-GeneID
Genes (198): ADA, ADGRG1, ANGPT1, ANGPT2, AREG, ARG1, ARNT, ARTN, AXIN1, BACH1, BIRC2, BTN3A2, CA9, CCL11, CCL13, CCL17, CCL19, CCL2, CCL20, CCL23, CCL25, CCL28, CCL3, CCL4, CCL7, CCL8, CD244, CD27, CD274, CD28, CD4, CD40, CD40LG, CD5, CD6, CD70, CD83, CD8A, CDCP1, CDSN, CKAP4, CLEC4A, CLEC4C, CLEC4D, CLEC4G, CLEC6A, CLEC7A, CNTNAP2, CRTAM, CSF1, CST5, CX3CL1, CXADR, CXCL1, CXCL10, CXCL11, CXCL12, CXCL13, CXCL5, CXCL6, CXCL8, CXCL9, DAPP1, DCBLD2, DCN, DCTN1, DFFA, DGKZ, DNER, DPP10, EDAR, EGF, EGLN1, EIF4G1, EIF5A, FAM3B, FASLG, FCRL3, FCRL6, FGF19, FGF2, FXYD5, GALNT3, GDNF, GLB1, GZMA, GZMB, GZMH, HCLS1, HEXIM1, HGF, HMOX1, HNMT, HSD11B1, ICA1, ICOSLG, IFNG, IFNLR1, IL10, IL10RA, IL10RB, IL12B, IL12RB1, IL13, IL15, IL17A, IL17C, IL18, IL2, IL20RA, IL2RB, IL33, IL4, IL5, IL6, IL7, IRAK1, IRAK4, IRF9, ITGA11, ITGA6, ITGB6, ITM2A, JUN, KIR3DL1, KITLG, KLRD1, KPNA1, KRT19, LAG3, LAMP3, LIF, LIFR, LILRB4, LTA, LY75, MASP1, MGMT, MILR1, MMP10, MMP12, MMP7, NCR1, NF2, NFATC3, NGF, NOS3, NRTN, NTF3, NTF4, OSM, PADI2, PDCD1, PDCD1LG2, PGF, PIK3AP1, PLXNA4, PPP1R9B, PRDX1, PRDX3, PRDX5, PRKCQ, PSIP1, PTH1R, PTN, RIGI, S100A12, SH2B3, SH2D1A, SIRT2, SIT1, SLAMF1, SPRY2, SRPK2, STAMBP, STC1, SULT1A1, TANK, TEK, TGFA, TNF, TNFRSF11B, TNFRSF12A, TNFRSF21, TNFRSF4, TNFRSF9, TNFSF10, TNFSF11, TNFSF12, TNFSF14, TPSAB1, TRAF2, TREM1, TRIM21, TRIM5, TSLP, VEGFA, ZBTB16
